Gene lists read by software from the paper's tables and supplementary files (Rummagene). Names were converted to human gene symbols, whatever the organism studied; row order is not kept.

Genes (5): PRMT5, GAPDH, FRAS1, CDK6, ROBO2
Column: pone.0298947.s001.docx-0-Unnamed_0; pone.0298947.s005.docx-0-Unnamed_0

Genes (9): CNBP, SFPQ, PCNA, UPF2, AGO2, FUS, TIAL1, MCM2, CDK6
Column: pone.0298947.s003.docx-0-Antibody; pone.0298947.s005.docx-2-Antibody

Paper: PMC11020494
